Paper: PMC3916225
Gene lists read by software from the paper's tables and supplementary files (Rummagene). Names were converted to human gene symbols, whatever the organism studied; row order is not kept.

Column: pgen.1003991.s003.docx-0-Gene; pgen.1003991.s002.docx-0-Gene_Abr
Caption: six dogs initially sequenced. Additional cases and controls were genotyped on the six SNPs (**Table S2**)  Old English Sheepdog genotypes of six exonic SNPs. The case that exhibits the control genotype (A/A and C/C for RAB24 and NSD1) was removed from the dataset as its SNP genotypes were not consistent with those of its parents.(DOCX)  Click here for additional data file
Genes (5): CDHR2, GPRIN1, NSD1, RAB24, RGR

Column: pgen.1003991.s005.docx-0-Gene
Caption: separate breeds were founded. This region contains 29 genes inferred from human sequence data (**Table S4**)  Human genes located in the region of shared homozygosity between affected Old English Sheepdogs and Gordon Setters.(DOCX)  Click here for additional data file
Genes (25): ARL10, CDHR2, CLTB, CPLX2, DRD1, EIF4E1B, FAF2, FGFR4, GPRIN1, HIGD2A, HK3, HRH2, KIAA1191, MANBAL, NOP16, NSD1, RNF44, SELENOK, SNCB, THOC3, TRIP10, TSPAN17, UIMC1, UNC5A, ZNF346
